Paper: PMC9544768
Source: Rummagene, which extracts columns of genes from supplementary tables. Genes are given as human symbols even where the study used another organism, and not in the table's order.

Column: PROS-82-1389-s001.xlsx-Sheet1-Unnamed_0
Caption: score along with p value of cytokines infiltration is listed in Suppporting Information: Table **S2**  Supporting Information  Click here for additional data file
Genes (7): CCL2, IL10, IL17A, IL1RN, IL6, LIF, LIFR
